Gene lists read by software from the paper's tables and supplementary files (Rummagene). Names were converted to human gene symbols, whatever the organism studied; row order is not kept.

Genes (10): C7 NDUFA2 C2 C6 C9 C4A CD80 C5 C3 PLEKHM1
Column: pone.0328811.s002.xls-Sheet1-Unnamed_1

Paper: PMC12380355
